Paper: PMC6882162
Source: Rummagene, which extracts columns of genes from supplementary tables. Genes are given as human symbols even where the study used another organism, and not in the table's order.

Column: 12885_2019_Article_6327.nxml--Unnamed_0
Genes (5): TENM4 OCA2 TENM1 TENM3 TENM2
